Paper: PMC5061970
Gene lists read by software from the paper's tables and supplementary files (Rummagene). Names were converted to human gene symbols, whatever the organism studied; row order is not kept.

Column: 4757405.f1.docx-4-Additional_File_5_Table_A5_Expression_of_Cytokines_and_PD-L1_1_in_LLABCs_2_Undergoing_NAC_3; JIR2016-4757405.nxml--Cytokines_and_PD-L1
Caption: Additional file 1: documents the impact of NAC on the levels of TILs between pre- and post-NAC samples. The levels of both intra-tumoural and stromal TILs were not significantly altered, when pre-NAC samples were compared with post-NAC samples. Five out of 16 patients with a high level of TILs subsequently had a low level after NAC, whilst 1 out of 16 with a low level of TILs had a higher level post-NAC (p = 0.219). Additional file 2: prior to NAC, there was no significant correlation between the levels of circulating Tregs and those in the tumour microenvironment. Following NAC, however, there was a significant positive correlation between the % of circulating and intra-tumoural FOXP3⁺ Tregs. [Correlation Coefficient (rho) 0.687, p = 0.003]. Additional file 3: shows no significant correlation between circulating and tumour-infiltrating CTLA-4⁺ Tregs. Additional file 4: similar to pre-NAC tumour-infiltrating Tregs (FOXP3⁺ and CTLA-4⁺), the levels of pre-NAC circulating Tregs (AbNs and %) were not significantly different in any of the NAC response groups (GPR versus PPR and pCR versus non pCR, p > 0.05). Additional file 5: illustrates the effect of NAC on the expression of cytokines and PD-L1 in breast cancers. There was no significant difference between pre- and post-NAC expression (p > 0.05) except for IL-4. The expression of IL-4 following NAC was significantly reduced (p = 0.016); in 43.8% (7 out of 16) from high to low and in no case was this reversed
Genes (6): IL2, IL10, CD274, IL1B, IL4, IL17A
